Paper: PMC12765605
Gene lists read by software from the paper's tables and supplementary files (Rummagene). Names were converted to human gene symbols, whatever the organism studied; row order is not kept.

Column: NIHMS2123507-supplement-Suppl_1.pdf-1-Gene
Genes (15): NANOG, HNF4A, CEBPA, ASL, CYP3A4, CPS1, POU5F1, OTC, ASS1, ABCB11, ARG2, AFP, ABCC2, ALB, ARG1
